Paper: PMC10666783
Gene lists read by software from the paper's tables and supplementary files (Rummagene). Names were converted to human gene symbols, whatever the organism studied; row order is not kept.

Column: Table_1.docx-0-Antigen
Caption: CD31 were negative in both components. The information on antibodies used is shown in **Supplementary Table 1**  Click here for additional data file
Genes (15): ANO1, CALB2, CD34, CD99, KIT, MME, NCAM1, PECAM1, PMEL, SMN1, SSTR2, STAT6, SYP, TFE3, VIM
